Paper: PMC2628946
Gene lists read by software from the paper's tables and supplementary files (Rummagene). Names were converted to human gene symbols, whatever the organism studied; row order is not kept.

Column: v1.xml-Table_1-Gene_Names
Genes (26): AKAP13, ANAPC2, DHX15, KPNB1, MID1IP1, NCKAP1, NUMBL, NUP153, NUP214, NUP98, PPP1R14D, PSEN2, PSMB2, PTGES3, R3HDM1, RANBP17, RANBP2, RBM17, RNF216, SNRPC, SNW1, SPEN, SUMO2, TAGLN2, TNPO3, UBE2B
